Source: Rummagene, which extracts columns of genes from supplementary tables. Genes are given as human symbols even where the study used another organism, and not in the table's order.

Genes (598): ACTA1, ACYP2, ADAMTS15, ADAT2, ADGRF4, ADM, ADORA2B, AEN, AGFG2, AKIRIN1, AMER1, ANKRA2, ANKRD37, ANKRD49, AOPEP, AP5B1, APBB3, ARHGDIB, ARHGEF2, ARHGEF37, ARID3A, ARID5B, ARL14, ARL4C, ARMC7, ARRDC3, ARRDC4, ASB1, ASCL2, ASPHD2, ATG101, ATOSA, AUNIP, AVIL, B3GNT3, B4GALT5, BAMBI, BBC3, BBIP1, BBS10, BCAR1, BCL2L11, BCL6, BCOR, BDKRB2, BICC1, BMF, BMP2, BRD1, BRD8, BTG1, C12orf57, C15orf40, C15orf62, C19orf47, C1QTNF6, C1orf116, C1orf226, C1orf74, C20orf144, C21orf58, C2CD2L, C2orf72, C3orf52, C4orf36, C5orf34, C6orf120, C6orf132, C8orf58, CACNB1, CAMKK1, CARD10, CBARP, CBX2, CCDC117, CCDC28A, CCNF, CCNG2, CDC25A, CDC42EP1, CDC42EP2, CDC42SE1, CDKN1B, CENPP, CENPQ, CETN3, CHAC1, CHD2, CHLSN, CHMP1B, CHRNA10, CHST3, CIRSR, CISH, CITED2, CLCF1, CLDN23, CLIP3, CLK1, CLK3, CNKSR1, COA7, COMMD5, CRADD, CREB3L4, CREBRF, CROT, CRY2, CSAD, CSF1, CSRNP1, CTU1, CXXC5, CYP1B1, CYSRT1, DAGLA, DDB2, DHFR2, DHX35, DNAJB1, DNAJB4, DNAJB9, DNAJC30, DNAJC5, DOCK8, DOK1, DOK7, DRC9, DTX4, DUSP1, DUSP2, DUSP28, DUSP8, E4F1, EDC3, EEIG1, EFNA3, EFNA4, EFNB2, EGLN2, ELAC1, ELL, EMILIN1, EPC2, EPHA2, EPHB4, EPM2AIP1, ERF, ERI2, ERMARD, ERRFI1, ERV3-1, EVA1C, EXOSC4, F3, FAAP24, FAM110A, FAM110C, FAM217B, FAM89A, FANCE, FANCF, FBXO31, FBXO32, FBXO34, FBXO48, FBXO8, FCRLB, FGD2, FGD3, FJX1, FLRT3, FOSL1, FOXA3, FOXC1, FRAS1, FRAT1, FRAT2, FRK, FRMD4B, FUNDC1, FZR1, GADD45A, GATD1, GLTPD2, GPCPD1, GPR157, GRHL3, H1-0, H1-10, H2BC14, H3C10, H3C13, H3C6, HBP1, HDDC3, HELB, HEXIM1, HEXIM2, HINFP, HINT2, HMGB2, HOXA13, HOXA7, HOXB4, HRH1, HS3ST3B1, ID1, IER5L, IFFO2, IFIT2, IFT70A, IFT70B, IGF1R, IKZF5, IL15RA, IL23A, IL4R, ING2, ING3, INHBB, INO80C, IPPK, IRF2BP2, IRGQ, ITGB6, JMJD4, JRKL, JUNB, KAZALD1, KCNK5, KCTD13, KCTD5, KDF1, KDM6B, KIAA0232, KLF11, KLF15, KLF16, KLF4, KLF7, KLF9, KLHL21, KLHL24, KLHL25, KLHL28, KRT10, LCN2, LFNG, LHX4, LIF, LIPT1, LIPT2, LMNTD2, LOC102723996, LOC122526780, LPAR2, LPXN, LRATD1, LRIG2, LSM11, MACIR, MAFK, MAP1LC3B, MAP3K14, MAP3K8, MAP6D1, MAPRE3, MARF1, MBD6, MBNL2, MCEE, MCL1, MED18, MED22, MED30, METRNL, MFSD2A, MID1IP1, MIDN, MIER2, MKRN3, MMP24OS, MOB2, MOB3C, MOSMO, MPZL3, MTG2, MUC5AC, MX1, MYC, MYCL, MYD88, MYL11, MYLIP, NAB2, NAT9, NCK1, NDRG1, NEK11, NEK8, NEU3, NFKBIE, NFKBIZ, NLE1, NOCT, NR1H3, NR4A2, NRARP, NUDCD2, NUDT16, NUDT6, NXT1, OARD1, OAS2, OGA, OSGIN1, PABIR1, PACC1, PAN2, PAQR7, PARP3, PARS2, PDCD7, PDGFA, PDGFB, PEX12, PEX39, PGBD2, PGBD4, PHF13, PHF23, PHLDA1, PHYH, PIGP, PIGV, PIM1, PIM3, PLD6, PLEKHF1, PLEKHG3, PLEKHH3, PLEKHO2, PLK3, PLPP6, PLSCR4, PMAIP1, PNRC1, POLD4, POLI, POLR1C, PPAN, PPDPF, PPP1R10, PPP1R27, PPRC1, PRDM1, PRDM4, PRELID3A, PRKAB1, PROX1, PRR5, PRR7, PRRG2, PRSS22, PSTK, PTGER4, PTP4A1, PURB, PWWP2B, PXDC1, PXYLP1, PYROXD2, R3HCC1L, RAB20, RAD9B, RALGDS, RARA, RASSF1, RASSF7, RBBP8NL, RBM12B, RBM48, RDH13, RELT, RERE, REV1, RGS16, RGS2, RGS22, RHBDL1, RHEBL1, RHOU, RIN2, RNASEL, RND3, RNF19A, RNF25, RNF26, RNF44, RNPC3, RP9, RSRP1, RTL10, RUNDC1, RYBP, S100A2, SACK1G, SAMTOR, SCX, SDCBP2, SDSL, SEPTIN1, SERTAD1, SETD9, SFR1, SHB, SHLD3, SIRT4, SLC15A2, SLC16A13, SLC16A14, SLC19A3, SLC25A25, SLC25A38, SLC2A3, SLC35C1, SLC36A4, SLC66A1, SLU7, SMIM19, SMPDL3A, SNRPA1, SNX16, SOX13, SPATA24, SPATA2L, SPSB1, SPTSSB, ST3GAL1, ST3GAL2, STAMBPL1, STK16, STX16, SURF6, SYF2, SYT8, TAF15, TAPBPL, TAS1R3, TBC1D10A, TBC1D15, TBC1D17, TBC1D2, TBCC, TBPL1, TCF4, TEC, TEF, TEX14, TFAP2A, TFCP2, TGIF2, THAP9, TIGD1, TLCD1, TLE4, TMC8, TMEM107, TMEM116, TMEM139, TMEM143, TMEM184A, TMEM201, TMEM51, TMEM80, TMPPE, TNFRSF10D, TNFRSF12A, TNFRSF1A, TOB2, TOLLIP, TOR4A, TP53RK, TPM2, TPP1, TPRN, TPST1, TRAF1, TRAF2, TRAF4, TRERF1, TRIB1, TRIB3, TRIM11, TRIM15, TRIM16, TRIM27, TRIM32, TRIM35, TRIM38, TRIM47, TRIM52, TRMT61A, TRPM2, TSKU, TSPYL4, TSSC4, TSSK6, TTC32, TTI2, TTLL4, TUFT1, TXNIP, UBALD2, UBE2B, UBE2D1, UBL4A, ULK1, UPF1, URB2, URGCP, USP36, USP42, VAMP1, VAMP2, VAMP5, VMP1, VPS18, VPS37C, WDR4, WDR5B, XNDC1N, YOD1, YPEL2, YPEL3, YTHDC1, ZBED8, ZBTB32, ZBTB42, ZBTB47, ZBTB7A, ZBTB7B, ZC3H12A, ZCCHC2, ZDHHC1, ZDHHC4, ZFP14, ZKSCAN2, ZMYND19, ZNF133, ZNF143, ZNF16, ZNF181, ZNF189, ZNF202, ZNF282, ZNF316, ZNF324, ZNF324B, ZNF34, ZNF343, ZNF35, ZNF397, ZNF398, ZNF44, ZNF441, ZNF443, ZNF48, ZNF490, ZNF503, ZNF514, ZNF526, ZNF555, ZNF562, ZNF563, ZNF567, ZNF579, ZNF581, ZNF584, ZNF608, ZNF627, ZNF646, ZNF668, ZNF672, ZNF688, ZNF696, ZNF697, ZNF710, ZNF746, ZNF77, ZNF786, ZNF799, ZNF8, ZNF816, ZSCAN22, ZSCAN31, ZSWIM4
Column: 41467_2020_18266_MOESM5_ESM.xlsx-LMB_Tpr_3h_to_unt_Tpr__Sig30-Note_we_did_use_a_heat_map_with_k-means_clustering_for_comparison_LMB_data_to_basket_nucleoporins_NXF1_and_GANP_data
Caption: individual nucleoporin and found surprisingly distinct transcriptomic signatures for each constituent of BSK-NUPs (Fig. **2**)  Supplementary Data 2

Genes (598): ACTA1, ACYP2, ADAMTS15, ADAT2, ADGRF4, ADM, ADORA2B, AEN, AGFG2, AKIRIN1, AMER1, ANKRA2, ANKRD37, ANKRD49, AOPEP, AP5B1, APBB3, ARHGDIB, ARHGEF2, ARHGEF37, ARID3A, ARID5B, ARL14, ARL4C, ARMC7, ARRDC3, ARRDC4, ASB1, ASCL2, ASPHD2, ATG101, ATOSA, AUNIP, AVIL, B3GNT3, B4GALT5, BAMBI, BBC3, BBIP1, BBS10, BCAR1, BCL2L11, BCL6, BCOR, BDKRB2, BICC1, BMF, BMP2, BRD1, BRD8, BTG1, C12orf57, C15orf40, C15orf62, C19orf47, C1QTNF6, C1orf116, C1orf226, C1orf74, C20orf144, C21orf58, C2CD2L, C2orf72, C3orf52, C4orf36, C5orf34, C6orf120, C6orf132, C8orf58, CACNB1, CAMKK1, CARD10, CBARP, CBX2, CCDC117, CCDC28A, CCNF, CCNG2, CDC25A, CDC42EP1, CDC42EP2, CDC42SE1, CDKN1B, CENPP, CENPQ, CETN3, CHAC1, CHD2, CHLSN, CHMP1B, CHRNA10, CHST3, CIRSR, CISH, CITED2, CLCF1, CLDN23, CLIP3, CLK1, CLK3, CNKSR1, COA7, COMMD5, CRADD, CREB3L4, CREBRF, CROT, CRY2, CSAD, CSF1, CSRNP1, CTU1, CXXC5, CYP1B1, CYSRT1, DAGLA, DDB2, DHFR2, DHX35, DNAJB1, DNAJB4, DNAJB9, DNAJC30, DNAJC5, DOCK8, DOK1, DOK7, DRC9, DTX4, DUSP1, DUSP2, DUSP28, DUSP8, E4F1, EDC3, EEIG1, EFNA3, EFNA4, EFNB2, EGLN2, ELAC1, ELL, EMILIN1, EPC2, EPHA2, EPHB4, EPM2AIP1, ERF, ERI2, ERMARD, ERRFI1, ERV3-1, EVA1C, EXOSC4, F3, FAAP24, FAM110A, FAM110C, FAM217B, FAM89A, FANCE, FANCF, FBXO31, FBXO32, FBXO34, FBXO48, FBXO8, FCRLB, FGD2, FGD3, FJX1, FLRT3, FOSL1, FOXA3, FOXC1, FRAS1, FRAT1, FRAT2, FRK, FRMD4B, FUNDC1, FZR1, GADD45A, GATD1, GLTPD2, GPCPD1, GPR157, GRHL3, H1-0, H1-10, H2BC14, H3C10, H3C13, H3C6, HBP1, HDDC3, HELB, HEXIM1, HEXIM2, HINFP, HINT2, HMGB2, HOXA13, HOXA7, HOXB4, HRH1, HS3ST3B1, ID1, IER5L, IFFO2, IFIT2, IFT70A, IGF1R, IKZF5, IL15RA, IL23A, IL4R, ING2, ING3, INHBB, INO80C, IPPK, IRF2BP2, IRGQ, ITGB6, JMJD4, JRKL, JUNB, KAZALD1, KCNK5, KCTD13, KCTD5, KDF1, KDM6B, KIAA0232, KLF11, KLF15, KLF16, KLF4, KLF7, KLF9, KLHL21, KLHL24, KLHL25, KLHL28, KRT10, LCN2, LFNG, LHX4, LIF, LIPT1, LIPT2, LMNTD2, LPAR2, LPXN, LRATD1, LRIG2, LSM11, MACIR, MAFK, MAP1LC3B, MAP3K14, MAP3K8, MAP6D1, MAPRE3, MARF1, MBD6, MBNL2, MCEE, MCL1, MED18, MED22, MED30, METRNL, MFSD2A, MID1IP1, MIDN, MIER2, MKRN3, MMP24OS, MOB2, MOB3C, MOSMO, MPZL3, MTG2, MUC5AC, MX1, MYC, MYCL, MYD88, MYL11, MYLIP, NAB2, NAT9, NCK1, NDRG1, NEK11, NEK8, NEU3, NFKBIE, NFKBIZ, NLE1, NOCT, NR1H3, NR4A2, NRARP, NUDCD2, NUDT16, NUDT6, NXT1, OARD1, OAS2, OGA, ORAI1, OSGIN1, PABIR1, PACC1, PAN2, PAQR7, PARP3, PARS2, PDCD7, PDGFA, PDGFB, PEX12, PEX39, PGBD2, PGBD4, PHF13, PHF23, PHLDA1, PHYH, PIGP, PIGV, PIM1, PIM3, PLD6, PLEKHF1, PLEKHG3, PLEKHH3, PLEKHO2, PLK3, PLPP6, PLSCR4, PMAIP1, PNRC1, POLD4, POLI, POLR1C, PPAN, PPDPF, PPP1R10, PPP1R27, PPP1R3F, PPRC1, PRDM1, PRDM4, PRELID3A, PRKAB1, PROX1, PRR5, PRR7, PRRG2, PRSS22, PSTK, PTGER4, PTP4A1, PURB, PWWP2B, PXDC1, PXYLP1, PYROXD2, R3HCC1L, RAB20, RAD9B, RALGDS, RARA, RASSF1, RASSF7, RBBP8NL, RBM12B, RBM48, RDH13, RELT, RERE, REV1, RGS16, RGS2, RGS22, RHBDL1, RHEBL1, RHOU, RIN2, RNASEL, RND3, RNF19A, RNF25, RNF26, RNF44, RNPC3, RP9, RSRP1, RTL10, RUNDC1, RYBP, S100A2, SACK1G, SAMTOR, SCX, SDCBP2, SDSL, SEPTIN1, SERTAD1, SETD9, SFR1, SHB, SHLD3, SIRT4, SLC15A2, SLC16A13, SLC16A14, SLC19A3, SLC25A25, SLC25A38, SLC2A3, SLC35C1, SLC36A4, SLC66A1, SLU7, SMIM19, SMPDL3A, SNRPA1, SNX16, SOX13, SPATA24, SPATA2L, SPSB1, SPTSSB, ST3GAL1, ST3GAL2, STAMBPL1, STK16, STX16, SURF6, SYF2, SYT8, TAF15, TAPBPL, TAS1R3, TBC1D10A, TBC1D15, TBC1D17, TBC1D2, TBC1D7, TBCC, TBPL1, TCF4, TEC, TEF, TEX14, TFAP2A, TFCP2, TGIF2, THAP9, TIGD1, TLCD1, TLE4, TMC8, TMEM107, TMEM116, TMEM139, TMEM143, TMEM184A, TMEM201, TMEM51, TMEM80, TMPPE, TNFRSF10D, TNFRSF12A, TNFRSF1A, TOB2, TOLLIP, TOR4A, TP53RK, TPM2, TPP1, TPRN, TPST1, TRAF1, TRAF2, TRAF4, TRERF1, TRIB1, TRIB3, TRIM11, TRIM15, TRIM16, TRIM27, TRIM32, TRIM35, TRIM38, TRIM47, TRIM52, TRMT61A, TRPM2, TSKU, TSPYL4, TSSC4, TSSK6, TTC32, TTI2, TTLL4, TUFT1, TXNIP, UBALD2, UBE2B, UBE2D1, UBL4A, ULK1, UPF1, URB2, URGCP, USP36, USP42, VAMP1, VAMP2, VAMP5, VMP1, VPS18, VPS37C, WDR4, WDR5B, YOD1, YPEL2, YPEL3, YTHDC1, ZBED8, ZBTB32, ZBTB42, ZBTB47, ZBTB7A, ZBTB7B, ZC3H12A, ZCCHC2, ZDHHC1, ZDHHC4, ZFP14, ZKSCAN2, ZMYND19, ZNF133, ZNF143, ZNF16, ZNF181, ZNF189, ZNF202, ZNF282, ZNF316, ZNF324, ZNF324B, ZNF34, ZNF343, ZNF35, ZNF397, ZNF398, ZNF44, ZNF441, ZNF443, ZNF48, ZNF490, ZNF503, ZNF514, ZNF526, ZNF555, ZNF562, ZNF563, ZNF567, ZNF579, ZNF581, ZNF584, ZNF608, ZNF627, ZNF646, ZNF668, ZNF672, ZNF688, ZNF696, ZNF697, ZNF710, ZNF746, ZNF77, ZNF786, ZNF799, ZNF8, ZNF816, ZNRF3, ZSCAN22, ZSCAN31, ZSWIM4
Column: 41467_2020_18266_MOESM5_ESM.xlsx-LMB_Tpr_3h_to_unt_Tpr__Sig30-Unnamed_1
Caption: individual nucleoporin and found surprisingly distinct transcriptomic signatures for each constituent of BSK-NUPs (Fig. **2**)  Supplementary Data 2

Paper: PMC7486939 (part 5 of 5)
